Paper: PMC10664979
Source: Rummagene, which extracts columns of genes from supplementary tables. Genes are given as human symbols even where the study used another organism, and not in the table's order.

Column: fimmu-14-1188087.nxml--Breast; fimmu-14-1188087.nxml--Spleen
Caption: there is decrease but the values are relatively close to the untreated samples ( **Table 5**)  Expression fold change of immune response biomarkers from spleen tissue of treated compared to control (untreated) TNBC 4T1 miceBCL3GZMAPRF1CXCL1CCL2CCL5CCL4BCL2
Genes (8): BCL2 BCL3 CCL2 CCL4 CCL5 CXCL1 GZMA PRF1

Column: DataSheet_1.docx-0-Gene
Caption: (50) to work on FFPE biopsies. The list of primer sequences is presented in **Supplementary Table 1**  Click here for additional data file
Genes (10): BCL2 BCL3 CCL2 CCL4 CCL5 CXCL1 CXCR4 GZMA LAMP1 PRF1
